Paper: PMC12263829 (part 5 of 6)
Gene lists read by software from the paper's tables and supplementary files (Rummagene). Names were converted to human gene symbols, whatever the organism studied; row order is not kept.

Column: 41467_2025_61725_MOESM12_ESM.xlsx-FigS4b-FigS4b_bottom_overlap
Genes (52): AP1S2, ARFGAP3, ATP8B2, B3GNT9, B4GALT1, BCL10, BLCAP, CLMP, CYBRD1, DNAJB9, EEIG1, FAM114A1, FRMD6, GADD45A, GBP3, GLTP, HERPUD1, HMGA2, HPCAL1, ITPRIPL2, LZTS1, MCFD2, MCUB, MEF2A, MRPS6, MYO1E, NCOA7, NEK7, PLAU, PLEK2, PRSS23, RAI14, RFTN1, RGS10, RND3, SERPINB6, SERPINE1, SLC1A1, SLC35C1, SMAD3, STARD13, STC2, STK17A, TCEAL9, TGFBR2, TOM1L2, TSPAN5, TXNDC15, TXNIP, WDR37, ZBTB4, ZNFX1

Column: 41467_2025_61725_MOESM12_ESM.xlsx-FigS4b-FigS4b_bottom_right
Genes (383): AACS, ABHD4, ABR, ACVR1, ADAM19, ADAMTS12, ADGRL2, AHNAK2, AHR, AHRR, AKAP12, ALCAM, ALPK2, ANK2, ANKH, ANKRD13A, ANKRD28, ANO10, APBB2, ARHGAP1, ARHGAP10, ARHGAP29, ARHGAP31, ARID5B, ARL2BP, ARL6IP5, ARMC9, ARMCX1, ARSD, ATOSB, ATP10D, ATP2B4, ATP9A, BACE1, BACH1, BCAP29, BEX1, BIN1, BMF, BRI3, BTD, BTG1, C11orf68, C2CD2, CACNB3, CAMK2D, CAPN5, CARD19, CASP4, CAST, CCDC71L, CCDC80, CCDC9B, CCN1, CCNDBP1, CCNYL1, CCPG1, CD109, CD44, CD59, CDC42EP3, CDH2, CDK2AP2, CDK6, CDKN1A, CDR2L, CHPF2, CLIP2, COL12A1, COL1A2, COL6A3, CPPED1, CREB3L1, CRELD1, CRELD2, CSDC2, CSTB, CTSL, CUL7, CYLD, CYP1B1, CYSTM1, DAB2, DCAF6, DCBLD2, DCLK2, DDAH1, DDR1, DENND3, DENND5B, DLGAP4, DLX1, DMD, DNAAF9, DNAJB2, DNAJB4, DOCK10, DOCK11, DOCK4, DOCK5, DOP1B, DRAM1, DST, DTX3L, DUSP4, DUSP5, E2F7, EDEM2, EDNRA, EFHD2, EGFR, EHBP1L1, EHD1, ELL2, EMP1, ENC1, EPG5, EPHB2, EPS8, ERAP1, ERCC6, ERRFI1, F2R, F2RL2, F3, FAM43A, FAT3, FBLIM1, FBN1, FCHO2, FERMT3, FGF2, FHL2, FILIP1L, FLT1, FMNL2, FNDC3B, FOSL2, FRMD4A, FRMD8, FSTL3, FUCA1, FURIN, GAB2, GBE1, GLRX, GM2A, GNG11, GPR176, HABP4, HACL1, HBEGF, HCN2, HEATR5A, HEG1, HERC4, HGSNAT, HIVEP2, HK1, HSPG2, IER3, IL4R, IL6R, IL6ST, IL7R, ITGA4, ITGA6, ITGAV, ITPR3, ITPRID2, JUN, KIAA1549L, KIAA1671, KIFAP3, KLF6, LAMB3, LAMC1, LARP6, LEPROT, LGR4, LIPA, LMNA, LPCAT2, LRP1, LRRC8C, LYPD1, MAML2, MAMLD1, MAP1B, MBNL1, MBNL2, MEAK7, MEST, MET, MFSD12, MGLL, MID1, MME, MMP14, MMP16, MTCL1, MYBL1, MYO6, MYOF, NABP1, NAGK, NCEH1, NEDD4L, NEFM, NFE2L3, NFKB2, NHERF2, NHSL1, NIBAN2, NPAS2, NQO1, NR3C1, NRCAM, NRG1, NRP1, NT5E, NUAK1, NUMBL, OAT, OGFRL1, OLFML2A, OPTN, OSMR, PAK1, PALLD, PAPSS2, PARP14, PCNX2, PDGFC, PDP1, PFKFB3, PHLDA1, PHLDB2, PIK3R2, PINK1, PIP4K2A, PITPNC1, PLA2G15, PLAT, PLCB1, PLD1, PLEC, PLEKHG4, PLEKHO2, PLIN3, PLPPR2, PLS3, PLXND1, PML, PMP22, PODXL, PPFIBP1, PRKCA, PRKCE, PRNP, PSEN2, PTGR3, PXDC1, RAB11FIP5, RAB31, RAB32, RAB3B, RAB8B, RALB, RASAL2, RASSF8, RCAN1, RFLNB, RGMB, RGS3, RHBDF2, RHOBTB1, RIN1, RPS6KA2, RRAS, RRAS2, RRBP1, RTL5, RTL8C, RUSC2, S100A10, SAMD9, SAMHD1, SCFD2, SDC4, SDCCAG8, SEC24D, SEMA3A, SEMA3C, SEMA4B, SERINC5, SGK1, SH3BP4, SH3KBP1, SLC10A3, SLC12A6, SLC15A4, SLC17A5, SLC20A1, SLC35F5, SLC4A7, SLC5A3, SLC9A7, SLCO4A1, SMTN, SMURF2, SNX29, SNX30, SNX7, SP100, SPATS2L, SPEG, SPRED3, SPRY2, SPRY4, SPRYD3, SRGAP1, ST3GAL1, STK10, STK32B, STS, STX1A, SUSD5, SVIL, SYNE1, SYNJ2, SYNM, SYT11, TACC2, TANC1, TAPBP, TBC1D2, TBC1D2B, TEP1, TFAP2A, TFPI, TGFB1I1, TGFB2, THBS1, TJP2, TLE1, TLN2, TMEM184B, TMEM263, TMEM87B, TNFRSF10A, TNFSF9, TNK2, TNS2, TNXB, TP53INP2, TPM1, TPRG1L, TRAM2, TRIOBP, TSC22D1, TTC7A, UACA, UBASH3B, UBE2H, UGCG, UGDH, UNC13A, UPP1, USP53, VASN, VCL, VEGFA, WNT5A, WWTR1, XBP1, YIPF2, ZBTB38, ZER1, ZFP36L1, ZFP36L2, ZFYVE1, ZNF185

Column: 41467_2025_61725_MOESM12_ESM.xlsx-FigS4c-FigS4c_top_left
Genes (655): AAGAB, AATF, ABCB7, ABCF3, ABRAXAS2, ABT1, ACACA, ACBD3, ACIN1, ACTL6A, ACTR10, ACTR3, ADCK2, AFG3L2, AGFG2, AGGF1, AHDC1, AKAP1, ALAS1, ALG6, AMFR, ANAPC1, ANAPC13, ANKRD13D, ANP32A, ANP32B, AP1S2, APPL2, ARFGAP3, ARL13B, ARL8A, ARMC1, ARMCX5, ARPC1A, ARPC5, ARPC5L, ASF1A, ASF1B, ASH2L, ATF6, ATG12, ATG5, ATP1A1, ATP6V0A2, ATP8B2, AUNIP, AURKA, AURKB, AZI2, B3GALT6, B4GALT1, BAG1, BAG2, BCAS2, BCL10, BCL9, BCORL1, BFAR, BLCAP, BLTP3B, BLZF1, BNIP3, BOD1, BPNT1, BRCC3, BTBD10, BTN2A1, BZW2, C11orf58, C1QBP, C5orf15, C6orf62, CACYBP, CALM1, CALM2, CAPZA2, CASP8, CBX4, CCDC25, CCDC34, CCDC88C, CCDC90B, CCNA2, CCNC, CCNF, CCNJL, CCNK, CD2BP2, CD58, CDC37L1, CDCA7, CDCA8, CDH11, CDK13, CDK7, CDR2, CDV3, CEP112, CERK, CIRSR, CKAP2, CKAP4, CLDN12, CLDND1, CLMP, CLP1, CNOT7, COA4, COG5, COMMD7, COMMD8, COPB1, CPAP, CPEB2, CREB3L2, CSRNP2, CTPS1, CWF19L2, CYB5D1, CYBRD1, CYP4V2, DBF4, DCAF10, DEGS1, DERL2, DESI2, DGCR8, DGKG, DHX32, DIABLO, DIAPH1, DIPK2A, DIS3L, DNAJB1, DNAJC18, DNAJC19, DNAJC2, DNAJC24, DNAJC8, DNM1L, DPH3, DPM1, DRAM2, DSE, DSEL, DUSP3, E2F1, EBPL, EEIG1, EIF4E, ELF4, ELOA, EMC7, EMC8, EPHA3, ERGIC2, ERO1A, ETAA1, ETV5, EVI5, EXOC5, EXOSC8, EZH2, FADD, FAHD1, FAM114A1, FAM219A, FAM3C, FASTKD2, FBXL5, FBXO33, FBXW11, FEN1, FEZ2, FJX1, FLCN, FOXN3, FRMD6, FUT4, FYCO1, FZD4, FZD7, GADD45A, GALK2, GALNT1, GBP3, GCC1, GINS3, GLOD4, GLRB, GLTP, GLUL, GMEB2, GMNN, GNAQ, GNL2, GNPAT, GNPDA2, GOLGA5, GPBP1, GRIK2, GSE1, GSPT2, GTF2A2, GTF2E1, GTF2E2, H2AZ1, HAUS8, HBP1, HDAC4, HERPUD1, HMGA2, HMGCS1, HMGXB3, HMMR, HNRNPAB, HNRNPD, HNRNPDL, HNRNPH3, HNRNPR, HOXC6, HPCAL1, HSDL1, HYAL2, HYCC2, ICE2, IDH3A, IFIT5, IFNGR2, IFT38, IKBIP, ILRUN, INAFM2, INPP5B, INTS10, ISCA1, ISCU, ITGB1BP1, ITPRIPL2, JADE1, JADE2, JMJD6, JOSD1, JPT1, JUND, KBTBD11, KBTBD4, KCTD2, KCTD3, KCTD9, KDSR, KIF13A, KLF11, KLHL29, KMT2E, KRCC1, L3HYPDH, LCMT1, LEO1, LGALS8, LHFPL6, LIMCH1, LMBRD1, LONP2, LONRF1, LRCH1, LRPPRC, LRRC8B, LRRC8D, LZTS1, MAD1L1, MAD2L1, MAGOH, MAGOHB, MAN2A1, MANF, MAP3K3, MAP3K4, MARCHF5, MBIP, MCAM, MCFD2, MCM6, MCTS1, MCUB, MEF2A, MESD, METAP2, MFAP3, MGAT1, MGAT2, MICU1, MIER1, MIX23, MKKS, MLH1, MLLT11, MOB1A, MPHOSPH10, MPHOSPH6, MPHOSPH9, MRFAP1L1, MRGBP, MRPL13, MRPL18, MRPL33, MRPL34, MRPL50, MRPL51, MRPS22, MRPS23, MRPS6, MSH2, MTAP, MTDH, MTERF3, MTFR1, MTREX, MUS81, MYEOV, MYO1E, MZT1, NAP1L4, NCOA7, NDUFAF2, NDUFC1, NDUFV2, NECTIN3, NEK7, NFS1, NFU1, NFYA, NKIRAS1, NOB1, NOP16, NOP58, NPM1, NR1D2, NRBF2, NRN1, NSA2, NSMCE3, NT5DC1, NUDCD3, NUDT12, NUF2, NUFIP1, NUP107, NUP42, NUP93, NUSAP1, ODC1, OFD1, ORMDL1, OSBP, OSER1, PACC1, PAFAH1B2, PAPOLA, PARD3, PARL, PARP2, PCDH7, PCF11, PCNA, PDE7A, PDE8A, PDRG1, PDXP, PELO, PFDN1, PFDN4, PGF, PHETA1, PIAS2, PIAS4, PIK3C3, PIM2, PIP4K2C, PIP4P1, PJA1, PLEK2, PLEKHB2, PLK1, PLRG1, PNP, POLB, POLD3, POLR1B, POLR1D, POLR1F, POLR2H, POLR3G, PPA2, PPHLN1, PPM1G, PPP2CA, PPP3CB, PPP3CC, PPP4R3A, PREB, PRKRA, PRORP, PRPS2, PRSS23, PSMG4, PTP4A2, PTPN12, PTPN2, PUDP, PUM3, PUS7, RAB23, RAB29, RAB2B, RAB9A, RAD18, RAD50, RAI14, RALBP1, RAN, RANBP6, RARA, RAVER2, RBM18, RBM22, RBM41, RFC4, RFTN1, RGS10, RIOK1, RIPK1, RIT1, RNASEH2B, RND3, RNF113A, RNF139, RNF149, RNF19B, RNF2, RNF220, RNF38, RPL36AL, RPP25, RPS6KB1, RRAGC, RRP15, RRP36, RUFY2, RUNX3, RXYLT1, SACK1D, SAFB, SAP30, SARAF, SCAMP2, SCCPDH, SCOC, SDF2, SDHD, SEC22B, SEC23B, SEL1L, SELENOT, SENP2, SENP3, SENP5, SERPINB6, SETMAR, SF3B6, SFT2D1, SGO2, SGTB, SHCBP1, SINHCAF, SIRAL2, SLBP, SLC11A2, SLC1A1, SLC25A38, SLC30A1, SLC35A2, SLC35A5, SLC36A4, SLC39A14, SLC48A1, SLC49A4, SLC61A1, SLC6A15, SLC71A1, SLC71A2, SLC9A6, SLC9B2, SLITRK5, SMAD3, SMG7, SMNDC1, SMO, SMYD2, SNN, SNRPB2, SNRPG, SNX11, SNX14, SNX18, SNX25, SNX5, SPAG9, SRP19, SRPRA, SRRD, SRSF4, ST3GAL4, ST3GAL5, STARD3NL, STC2, STK24, STX12, STX2, SUB1, SUFU, SUV39H1, SYNGR2, TADA2B, TAF4, TAF7, TAX1BP1, TBCA, TBK1, TCEAL9, TESK1, TEX30, TGFBR1, THAP12, TIMCC, TIMM8B, TIMM9, TK2, TLK2, TMED10, TMEM11, TMEM126B, TMEM127, TMEM177, TMEM33, TMEM50B, TMEM87A, TMEM97, TMEM9B, TMTC4, TNFRSF12A, TOM1L2, TOP2A, TOR3A, TOX4, TPBG, TPRN, TPT1, TRA2A, TRAK2, TRAM1, TRIAP1, TRIM27, TRIM37, TSLIG3A, TSPAN5, TTC19, TTC9, TTK, TXLNG, TXNDC15, TXNIP, TYW3, U2AF1, UAP1, UBALD2, UBAP1, UBE2E3, UBE2G1, UBE2L3, UBE2N, UBE2Q1, UBE2R2, UBQLN1, UBXN4, UBXN8, UFM1, UFSP2, UHRF2, UMPS, UNC119B, URB2, URI1, USP15, USP3, USP46, UTP15, UTP4, VCF1, VDAC2, VDAC3, VEZF1, VIRMA, VKORC1L1, VPS37A, VPS45, VRK1, WASHC2C, WBP1L, WDR37, WDR47, WDR82, WEE1, WTAP, XRN2, YIPF4, YIPF6, YME1L1, YWHAH, ZBTB14, ZBTB2, ZBTB24, ZBTB7B, ZCCHC8, ZCCHC9, ZDHHC18, ZEB2, ZFAND1, ZFTA, ZFTRAF1, ZFYVE21, ZFYVE26, ZMYM6, ZNF143, ZNF146, ZNF219, ZNF22, ZNF248, ZNF277, ZNF302, ZNF33A, ZNF33B, ZNF354A, ZNF41, ZNF544, ZNF576, ZNF7, ZNF761, ZNF839, ZNF84, ZNFX1, ZNRF1, ZNRF3, ZPR1, ZSCAN26

Column: 41467_2025_61725_MOESM12_ESM.xlsx-FigS4c-FigS4c_top_overlap
Genes (106): ADO, B3GNT9, BIRC2, BRIX1, BTF3L4, CARD8, CCDC59, CDK1, CDK5RAP2, CEP20, COPS3, CPSF3, CRTC2, CTDSPL, CTNNAL1, DCTN5, DDX1, DNAJB9, DYNC1I2, E2F6, EDC3, ETF1, ETV6, EXOSC3, FKBP14, FZD1, GAR1, GLRX3, GOLPH3, GTF2IRD1, HACE1, HOXD8, HSPA8, HSPA9, ID2, ID3, KLHL12, KLHL18, LFNG, LTV1, MAD2L1BP, MAGEF1, MAP3K7, MED17, MED19, METTL15, MKRN2, MLEC, MRPL10, MRPL40, MTX2, MUL1, MYL12A, NAA20, NASP, NXT1, OCIAD1, OLFM1, ORC3, PAGR1, PANX1, PEX13, PHF1, PLAU, POLE3, POLR1E, POMP, PRR3, PSMA2, RAB34, RABGGTB, RGL1, RNF166, RPF1, RPL22L1, RPS27L, RRN3, SBDS, SCO1, SEH1L, SERPINE1, SF3A3, SFSWAP, SLC35C1, SLC35F2, ST7L, STARD13, STK17A, STX6, SYPL1, TAF3, TBP, TGFBR2, TMEM138, TOR1B, TRIM35, TRNAU1AP, UBB, UBC, UBE2B, UBR1, UQCC4, USP6NL, YPEL5, YRDC, ZBTB4

Column: 41467_2025_61725_MOESM12_ESM.xlsx-FigS4c-FigS4c_top_right
Genes (839): AADAT, AAMP, AAR2, ABCB8, ABCD4, ABI2, ACOX3, ACP2, ACTR2, ADAMTS4, ADAR, ADNP, ADPRS, ADRM1, AGL, AHCTF1, AHSA1, AKAP10, AKIRIN1, AKIRIN2, ALKBH2, ALX4, ALYREF, AMD1, AMOTL2, ANKRD17, ANKRD40, ANLN, ANO6, AP5M1, APMAP, AQR, ARF3, ARFGEF2, ARFIP1, ARHGAP10, ARHGEF12, ARHGEF6, ARHGEF7, ARL14EP, ARL2BP, ARPC4, ASAP1, ASB1, ASXL2, ATF3, ATG16L1, ATG3, ATP2B1, ATP6V1A, ATP6V1D, AUP1, B3GAT3, BAZ2A, BBIP1, BBX, BCL2L1, BCLAF1, BET1L, BICD2, BIN3, BMS1, BRF2, BTAF1, BTRC, C15orf40, C18orf21, C19orf25, C1orf216, C1orf52, C2CD3, C2orf68, C6orf120, C8orf58, C8orf82, CALD1, CAP1, CAPRIN1, CAPZA1, CARHSP1, CASP4, CBX3, CCDC77, CCDC8, CCNL1, CCT2, CCT5, CCT6A, CCT8, CCZ1, CDC42, CDC42EP4, CDC45, CDC7, CDIPT, CDK17, CDK5RAP1, CDKN2AIP, CENPL, CEP104, CEP120, CEP57L1, CEP63, CEP95, CHAF1A, CHEK1, CHORDC1, CHPF2, CIPC, CITED2, CKS1B, CKS2, CLN3, CNOT10, CNRIP1, COG3, COG4, COG8, COMMD2, COMMD6, COPA, COPB2, COPS2, COPS7A, COX7C, CPT2, CREB1, CREB3, CREBL2, CRK, CRY1, CSDE1, CSNK1G1, CSNK2A1, CSTF2, CSTF2T, CTDSP2, CTSC, CWC25, CYP20A1, DAB2, DAGLB, DAPK3, DAZAP1, DCAF11, DCAF7, DCAF8, DCLRE1B, DCLRE1C, DCP2, DCUN1D3, DDB2, DDR2, DDX18, DDX21, DDX3X, DDX46, DDX50, DDX55, DEDD, DENR, DFFA, DGUOK, DHX29, DIS3, DLST, DLX1, DMAP1, DMTF1, DNAJA1, DNAJA3, DNAJB14, DNAJC1, DNAJC25, DNAJC7, DNTTIP1, DPH7, DPYSL2, DROSHA, DUSP6, DUT, DVL2, DXO, E2F4, ECI1, EDEM2, EDEM3, EED, EFHC1, EIF1AD, EIF2A, EIF2B1, EIF2B2, EIF2B3, EIF2S3, EIF4EBP2, ELF2, ELK4, ELP3, ELP5, ENY2, EPHA4, ERLEC1, ERLIN1, ERP29, ERP44, ESRRA, ETFA, ETV3, EXD2, EXOC2, EXOC8, EXOSC4, FAF2, FAM32A, FAM3A, FAM8A1, FAN1, FANCI, FAS, FBXO22, FBXO28, FBXO31, FCHSD2, FDPS, FDX1, FEM1A, FGFR1OP2, FIG4, FNDC3B, FSD1L, FTSJ3, FUBP3, FYN, GABARAP, GATAD1, GATAD2A, GBA2, GDI2, GEMIN7, GGA1, GIT2, GJC1, GMEB1, GMPR2, GMPS, GNAI3, GOLM2, GOLT1B, GON4L, GOSR2, GPANK1, GPATCH2L, GPATCH4, GPN1, GPX1, GRWD1, GTF3C3, GTF3C4, GTF3C5, GTF3C6, HAPSTR1, HARS1, HAX1, HCFC1, HCFC2, HDHD2, HIBCH, HINT1, HIPK3, HMBOX1, HNRNPA0, HNRNPC, HNRNPLL, HNRNPUL2, HOXD11, HPS5, HSP90AA1, HSPBP1, HSPE1, HTATSF1, HUS1, IDI1, IER2, IFNAR1, IFT22, IGF2BP3, ILF2, INIP, INO80E, INTS2, INTS4, INTS5, IPO5, IPO8, IPPK, ISG20L2, ITPKB, ITPRIP, IWS1, JKAMP, JMJD1C, JUN, KANSL3, KAT5, KAT6A, KBTBD2, KCTD10, KCTD5, KDELR2, KDM6B, KGD4, KHDRBS1, KIF11, KIFC3, KLHDC3, KLHL20, KPNA4, KRR1, KRT18, LAMTOR1, LAMTOR3, LDHA, LNPEP, LRP1B, LRRC58, LRRC59, LRRC8A, LRWD1, LSM14B, LSM3, LSM5, LTAP1, LYPD1, LYRM7, LZTS2, MADD, MAK16, MAP3K13, MAPK7, MARCHF4, MASTL, MBTD1, MBTPS2, MCAT, MCM4, MCM8, MCRS1, MDFI, MDH1, MED20, MED23, MED6, MED8, MEF2D, MEGF8, MELK, MEMO1, METTL17, METTL23, METTL9, MFAP1, MFN1, MFSD11, MIDN, MIEF1, MIMS1, MLF2, MLX, MOB3A, MORC3, MRPL16, MRPL20, MRPL21, MRPL30, MRPL39, MRPL44, MRPL46, MRPL47, MRPL53, MRPS16, MRPS18A, MRPS33, MRPS34, MRS2, MTA2, MTERF1, MTF1, MTFR1L, MTG2, MTIF2, MTMR14, MTMR2, MTMR4, MTMR9, MTNAP1, MTRF1L, MTX3, MVB12A, MYADM, MYBL1, NAA35, NAB2, NAP1L1, NARS1, NBPF1, NBPF3, NCAPD2, NCBP1, NCDN, NCOA3, NDC1, NDC80, NDFIP2, NDOR1, NDUFA8, NDUFAF1, NDUFAF4, NECAB3, NECAP2, NEU1, NFKB2, NFKBIB, NFX1, NFXL1, NGRN, NIF3L1, NKAP, NME1, NOC3L, NOL10, NOL11, NOLC1, NOP14, NQO1, NR1H2, NSUN2, NSUN4, NSUN5, NTSR1, NUFIP2, NUP153, NUP214, NUP50, NVL, OBI1, OGFOD2, OGG1, OGT, ORC4, OSTC, OTUD5, PAFAH2, PAIP2, PANK3, PAXBP1, PCIF1, PCNP, PDCD11, PDCD2, PEAK1, PEX26, PEX6, PFDN6, PGM2, PHACTR4, PHF23, PHF5A, PHF8, PHLDA1, PIGG, PIK3C2A, PIK3CG, PIM3, PIP4K2B, PKP1, PLA2G12A, PLAA, PLEKHA2, PLS1, PMAIP1, PMPCA, PMPCB, PNN, PNRC2, POFUT3, POFUT4, POLDIP2, POLR1G, POLR2C, POLRMT, POP5, PPID, PPIE, PPIG, PPIH, PPIL1, PPM1D, PPP1CC, PPP1R10, PPP1R11, PPP1R12B, PPP1R15B, PPP1R37, PPP1R9B, PPP2R3C, PPP4C, PRDX1, PREP, PREPL, PRMT3, PRMT6, PRPF38A, PRPF6, PRR5L, PSEN1, PSMA5, PTMA, PTPN1, PTTG1IP, PUF60, PURB, RAB40C, RABEP1, RABEPK, RABGEF1, RACGAP1, RAD51AP1, RAI1, RALA, RANBP1, RANGAP1, RAPGEF6, RBM19, RBM3, RBM45, RBPMS, RBSN, RCC1, RCE1, RCOR3, REPIN1, RER1, RERE, REXO4, RFC2, RFC5, RFWD3, RFXANK, RIC8B, RIMOC1, RITA1, RLIM, RMND5B, RNASEH2A, RNF115, RNF34, RNGTT, RPAIN, RPIA, RPL15, RPL27, RPL27A, RPL29, RPL34, RPL41, RPS15A, RPS18, RPS19BP1, RPS3A, RPS6, RPS6KA3, RPS7, RRAS, RRS1, RSL24D1, RUSC1, RWDD2B, SACK1G, SAP30BP, SART3, SBNO1, SDE2, SEC11A, SEC24A, SEC62, SENP7, SERBP1, SGMS1, SGTA, SIKE1, SIX5, SKP2, SLC12A4, SLC1A4, SLC25A32, SLC25A44, SLC26A11, SLC35A4, SLC38A2, SLC38A9, SLC39A6, SLC39A9, SLC3A2, SLC6A6, SLC7A11, SMAGP, SMARCA2, SMARCD2, SMG8, SMIM12, SMIM15, SMS, SNAP23, SNAP29, SNAPC4, SNRNP27, SNRNP35, SNRPD3, SNRPE, SNTB2, SNUPN, SOWAHC, SP1, SP110, SP3, SPATA2, SPATA33, SPEN, SPPL2A, SPRED1, SPRY2, SREK1, SREK1IP1, SRP54, SRSF10, SRSF5, SRSF7, SSBP1, SSBP2, SSBP3, SSH1, SSH2, SSR2, STAT1, STIP1, STK35, STK4, STK40, STOML2, STRADA, STRAP, STRIP1, STX10, STX16, STYXL1, SUPT16H, SUPT5H, SURF6, SVIP, SYNCRIP, SYNPO, SYS1, SYVN1, SZRD1, TAF11, TAF13, TAF1A, TAF1B, TAF9, TAPBP, TARS2, TATDN1, TBC1D10B, TBC1D16, TBC1D2, TBC1D22A, TBL1X, TBPL1, TBX18, TCAF1, TCP11L1, TDP1, TEAD3, TECPR2, TERF1, TEX10, TFAM, TFB2M, TFCP2, TFG, TFPI, TFPT, TGIF1, THOC5, TIMM10B, TIMM13, TIMM17B, TIMM23, TLE3, TM2D1, TM2D3, TM9SF1, TMA16, TMA7, TMC6, TMCO1, TMED2, TMED5, TMEM106B, TMEM128, TMEM161B, TMEM179B, TMEM222, TMEM39A, TMEM41B, TMEM69, TMUB1, TNFAIP1, TNFSF9, TNK2, TNKS, TNPO3, TOB2, TOMM22, TOMM5, TOMM6, TOP3B, TPD52L2, TPP2, TPRKB, TRAFD1, TRAPPC13, TRAPPC3, TRAPPC6B, TRIM2, TRIM38, TRIP4, TRMT10C, TRMT112, TRMU, TRNT1, TSC22D4, TSEN54, TSLIG1, TSPAN13, TSSC4, TTC13, TTC21B, TTC28, TTF1, TVP23B, TWF1, TXNDC17, TXNDC9, TXNRD2, UBA5, UBA6, UBE2F, UBE4A, UBFD1, UBLCP1, UBOX5, UBR2, UBXN1, UBXN2B, UFL1, UGGT2, UHMK1, UQCRC2, USF1, USP16, USP48, USPL1, UTP3, UTRN, VAX1, VMP1, VPS13C, VPS25, VPS37C, VPS4B, VPS53, VPS72, VRK3, WASF1, WDFY2, WDR24, WDR3, WDR55, WIPF2, WIZ, YARS1, YIPF2, YJU2B, YKT6, YTHDF3, YWHAE, ZBTB41, ZBTB43, ZBTB6, ZDHHC4, ZDHHC6, ZER1, ZFP91, ZFPL1, ZKSCAN1, ZKSCAN2, ZMAT3, ZNF12, ZNF140, ZNF160, ZNF200, ZNF232, ZNF234, ZNF24, ZNF250, ZNF251, ZNF292, ZNF384, ZNF394, ZNF397, ZNF408, ZNF428, ZNF444, ZNF449, ZNF45, ZNF451, ZNF561, ZNF646, ZNF689, ZNF707, ZRANB2, ZSCAN12, ZSCAN25, ZSCAN29, ZWILCH, ZXDC, ZZEF1

Column: 41467_2025_61725_MOESM12_ESM.xlsx-FigS4c-FigS4c_bottom_left
Genes (627): AAGAB, AATF, ABCB7, ABCF3, ABRAXAS2, ABT1, ACBD3, ACIN1, ACTL6A, ACTR10, ACTR3, ADCK2, ADO, AFG3L2, AGFG2, AGGF1, AKAP1, ALAS1, ALG6, AMFR, ANAPC1, ANAPC13, ANKRD13D, ANP32A, ANP32B, AP1S2, APPL2, ARFGAP3, ARL13B, ARL8A, ARMC1, ARMCX5, ARPC1A, ARPC5, ASF1A, ASF1B, ASH2L, ATG12, ATG5, ATP6V0A2, ATP8B2, AUNIP, AURKA, AURKB, AZI2, B3GALT6, B3GNT9, B4GALT1, BAG1, BAG2, BCAS2, BCL9, BCORL1, BFAR, BIRC2, BLCAP, BLZF1, BNIP3, BOD1, BPNT1, BRCC3, BRIX1, BTBD10, BTF3L4, BTN2A1, C11orf58, C1QBP, C5orf15, C6orf62, CACYBP, CALM1, CALM2, CARD8, CASP8, CCDC25, CCDC59, CCDC90B, CCNA2, CCNC, CCNF, CCNK, CD2BP2, CD58, CDC37L1, CDCA7, CDCA8, CDK1, CDK13, CDK7, CDR2, CDV3, CEP20, CERK, CIRSR, CKAP2, CKAP4, CLDN12, CLDND1, CLMP, CLP1, CNOT7, COA4, COG5, COMMD7, COMMD8, COPB1, COPS3, CPAP, CPEB2, CPSF3, CREB3L2, CRTC2, CSRNP2, CTNNAL1, CTPS1, CWF19L2, CYB5D1, CYBRD1, CYP4V2, DCAF10, DCTN5, DDX1, DEGS1, DERL2, DESI2, DGCR8, DHX32, DIABLO, DIAPH1, DIPK2A, DNAJB1, DNAJB9, DNAJC18, DNAJC19, DNAJC2, DNAJC24, DNAJC8, DPH3, DPM1, DRAM2, DSE, DUSP3, DYNC1I2, E2F6, EBPL, EDC3, EIF4E, ELF4, ELOA, EMC7, EMC8, ERGIC2, ERO1A, ETF1, EVI5, EXOSC3, EXOSC8, EZH2, FADD, FAHD1, FAM114A1, FASTKD2, FBXO33, FEN1, FJX1, FKBP14, FLCN, FUT4, FYCO1, FZD1, FZD7, GALK2, GALNT1, GAR1, GBP3, GCC1, GINS3, GLRX3, GLTP, GLUL, GMEB2, GMNN, GNL2, GNPAT, GNPDA2, GOLGA5, GOLPH3, GPBP1, GSE1, GSPT2, GTF2A2, GTF2E1, GTF2E2, GTF2IRD1, HAUS8, HBP1, HDAC4, HERPUD1, HMGCS1, HMGXB3, HMMR, HNRNPAB, HNRNPD, HNRNPDL, HNRNPR, HOXC6, HPCAL1, HSDL1, HSPA8, HSPA9, HYAL2, HYCC2, ICE2, ID3, IDH3A, IFIT5, IFNGR2, IFT38, IKBIP, ILRUN, INAFM2, INPP5B, INTS10, ISCA1, ITPRIPL2, JADE1, JADE2, JOSD1, JPT1, JUND, KBTBD11, KBTBD4, KCTD3, KCTD9, KDSR, KLF11, KLHL12, KLHL18, KMT2E, KRCC1, L3HYPDH, LCMT1, LEO1, LFNG, LGALS8, LHFPL6, LIMCH1, LONP2, LRPPRC, LRRC8B, LTV1, LZTS1, MAD2L1, MAD2L1BP, MAGOH, MAGOHB, MANF, MAP3K4, MAP3K7, MARCHF5, MCAM, MCFD2, MCM6, MCTS1, MCUB, MED17, MED19, MEF2A, MESD, METAP2, METTL15, MGAT1, MGAT2, MIER1, MIX23, MKKS, MKRN2, MLEC, MLH1, MLLT11, MOB1A, MPHOSPH10, MPHOSPH6, MRFAP1L1, MRGBP, MRPL10, MRPL13, MRPL18, MRPL34, MRPL40, MRPL50, MRPL51, MRPS22, MRPS23, MRPS6, MSH2, MTAP, MTDH, MTERF3, MTFR1, MTREX, MUL1, MUS81, MYEOV, MYL12A, MYO1E, MZT1, NAP1L4, NASP, NCOA7, NDUFC1, NDUFV2, NECTIN3, NFS1, NFU1, NFYA, NKIRAS1, NOB1, NOP16, NOP58, NPM1, NRBF2, NRN1, NSA2, NSMCE3, NT5DC1, NUDCD3, NUDT12, NUF2, NUFIP1, NUP107, NUP42, NUSAP1, NXT1, OCIAD1, ODC1, OFD1, OLFM1, ORMDL1, OSER1, PACC1, PAFAH1B2, PAGR1, PANX1, PAPOLA, PARP2, PCF11, PCNA, PDE7A, PDRG1, PDXP, PELO, PEX13, PFDN4, PGF, PHETA1, PHF1, PIAS2, PIAS4, PIM2, PIP4K2C, PIP4P1, PJA1, PLAU, PLEK2, PLEKHB2, PLK1, PLRG1, PNP, POLB, POLE3, POLR1D, POLR1E, POLR1F, POLR2H, POLR3G, POMP, PPA2, PPHLN1, PPM1G, PPP2CA, PPP3CB, PPP3CC, PPP4R3A, PREB, PRKRA, PRORP, PRPS2, PRR3, PRSS23, PSMA2, PTPN2, PUDP, PUM3, RAB23, RAB29, RAB2B, RAB34, RABGGTB, RAD18, RAD50, RALBP1, RAN, RANBP6, RARA, RAVER2, RBM18, RBM22, RBM41, RFC4, RIOK1, RIPK1, RIT1, RNASEH2B, RNF113A, RNF149, RNF166, RNF19B, RNF2, RNF220, RNF38, RPF1, RPL36AL, RPP25, RPS27L, RPS6KB1, RRAGC, RRN3, RRP15, RRP36, RUFY2, RUNX3, RXYLT1, SACK1D, SAFB, SAP30, SARAF, SBDS, SCCPDH, SCO1, SCOC, SDHD, SEC22B, SEC23B, SEH1L, SELENOT, SENP2, SENP5, SERPINB6, SF3A3, SF3B6, SFSWAP, SFT2D1, SGO2, SGTB, SHCBP1, SINHCAF, SIRAL2, SLBP, SLC11A2, SLC25A38, SLC35A2, SLC35A5, SLC35C1, SLC36A4, SLC48A1, SLC49A4, SLC61A1, SLC6A15, SLC71A1, SLC71A2, SLC9A6, SLC9B2, SLITRK5, SMG7, SMNDC1, SMO, SNN, SNRPB2, SNRPG, SNX11, SNX14, SNX18, SNX5, SRP19, SRPRA, SRRD, ST7L, STC2, STX12, STX2, STX6, SUB1, SUFU, SUV39H1, SYNGR2, SYPL1, TADA2B, TAF3, TAF4, TAF7, TAX1BP1, TBCA, TBK1, TBP, TCEAL9, TESK1, TEX30, TGFBR1, TGFBR2, THAP12, TIMCC, TIMM8B, TIMM9, TK2, TLK2, TMED10, TMEM11, TMEM126B, TMEM127, TMEM138, TMEM177, TMEM33, TMEM50B, TMEM87A, TMEM97, TMEM9B, TMTC4, TNFRSF12A, TOP2A, TOR3A, TOX4, TPBG, TPRN, TPT1, TRA2A, TRAK2, TRAM1, TRIAP1, TRIM27, TRIM35, TRIM37, TRNAU1AP, TSLIG3A, TTC19, TTK, TXLNG, TXNDC15, TXNIP, TYW3, U2AF1, UAP1, UBALD2, UBAP1, UBB, UBC, UBE2B, UBE2G1, UBE2L3, UBE2N, UBE2Q1, UBE2R2, UBQLN1, UBR1, UBXN4, UFSP2, UHRF2, UMPS, UNC119B, UQCC4, URB2, URI1, USP15, USP3, USP46, UTP4, VCF1, VDAC2, VDAC3, VIRMA, VKORC1L1, VPS37A, WASHC2C, WBP1L, WDR37, WDR47, WDR82, WEE1, WTAP, XRN2, YIPF4, YIPF6, YME1L1, YPEL5, YRDC, YWHAH, ZBTB14, ZBTB2, ZBTB24, ZBTB4, ZCCHC8, ZCCHC9, ZDHHC18, ZEB2, ZFAND1, ZFTA, ZFTRAF1, ZFYVE21, ZFYVE26, ZMYM6, ZNF146, ZNF219, ZNF22, ZNF248, ZNF302, ZNF33A, ZNF33B, ZNF354A, ZNF41, ZNF544, ZNF576, ZNF7, ZNF761, ZNF839, ZNF84, ZPR1, ZSCAN26

Column: 41467_2025_61725_MOESM12_ESM.xlsx-FigS4c-FigS4c_bottom_overlap
Genes (134): ACACA, AHDC1, ARPC5L, ATF6, ATP1A1, BCL10, BLTP3B, BZW2, CAPZA2, CBX4, CCDC34, CCDC88C, CCNJL, CDH11, CDK5RAP2, CEP112, CTDSPL, DBF4, DGKG, DIS3L, DNM1L, DSEL, E2F1, EEIG1, EPHA3, ETAA1, ETV5, ETV6, EXOC5, FAM219A, FAM3C, FBXL5, FBXW11, FEZ2, FOXN3, FRMD6, FZD4, GADD45A, GLOD4, GLRB, GNAQ, GRIK2, H2AZ1, HACE1, HMGA2, HNRNPH3, HOXD8, ID2, ISCU, ITGB1BP1, JMJD6, KCTD2, KIF13A, KLHL29, LMBRD1, LONRF1, LRCH1, LRRC8D, MAD1L1, MAGEF1, MAN2A1, MAP3K3, MBIP, MFAP3, MICU1, MPHOSPH9, MRPL33, MTX2, NAA20, NDUFAF2, NEK7, NR1D2, NUP93, ORC3, OSBP, PARD3, PARL, PCDH7, PDE8A, PFDN1, PIK3C3, POLD3, POLR1B, PSMG4, PTP4A2, PTPN12, PUS7, RAB9A, RAI14, RFTN1, RGL1, RGS10, RND3, RNF139, RPL22L1, SCAMP2, SDF2, SEL1L, SENP3, SERPINE1, SETMAR, SLC1A1, SLC30A1, SLC35F2, SLC39A14, SMAD3, SMYD2, SNX25, SPAG9, SRSF4, ST3GAL4, ST3GAL5, STARD13, STARD3NL, STK17A, STK24, TOM1L2, TOR1B, TSPAN5, TTC9, UBE2E3, UBXN8, UFM1, USP6NL, UTP15, VEZF1, VPS45, VRK1, ZBTB7B, ZNF143, ZNF277, ZNFX1, ZNRF1, ZNRF3
